Paper: PMC6250435
Gene lists read by software from the paper's tables and supplementary files (Rummagene). Names were converted to human gene symbols, whatever the organism studied; row order is not kept.

Column: v1.xml-Table_2_1-Gene
Genes (5): TP53, NF1, RB1, HRAS, PTCH1

Column: v1.xml-Table_2_2-Gene
Genes (9): NRAS, FGFR4, PTPN11, RB1, MDM2, KRAS, HRAS, TP53, PTCH1
